Paper: PMC13753323
Gene lists read by software from the paper's tables and supplementary files (Rummagene). Names were converted to human gene symbols, whatever the organism studied; row order is not kept.

Column: mmc1.csv--Imidacloprid
Genes (139): KDM1A, FPR3, TOP1, SCN3A, DPP8, AOC3, TBXAS1, ENPP2, P2RX7, AKR1C1, LDHA, PREP, CDK2, LDHB, CXCR4, AURKB, EGLN1, CDC25B, NFE2L2, PSMB1, NR1I2, TYMS, HDAC11, NT5E, NOS3, EZH2, KLK5, GPR35, CNR2, S1PR2, PLAU, LGALS3, P2RY4, HIF1A, MME, ATG4B, KDM5A, ITGB3, TACR2, SLC2A1, CHRNA1, APEX1, CDC25C, PTPN2, KLK7, BLM, ACVRL1, STING1, MINK1, QRFPR, KDM4A, TRPM8, CLK1, CFTR, CHRNB2, CTSD, BRDT, PKN1, SIRT1, TRPA1, ACACB, NFKB1, ALOX5, CHUK, S1PR5, TFPI, MMP7, GRM5, TMPRSS6, DCTPP1, TRIM24, HPGD, GPBAR1, FAAH, MELK, CAPN1, GRIA2, P2RX4, GUSB, GRK5, KLF5, PHF8, NOX1, DPP9, CDK1, FASN, CCNE1, CLK4, ITGB1, HDAC5, HDAC10, SLC6A3, IRAK1, ADAM10, FPR2, HDAC3, MAPKAPK2, PRCP, SLC6A4, GSK3A, TLR7, P2RY2, ERAP1, NR1H4, HSD17B10, TNIK, LNPEP, GRM4, CYSLTR2, ADORA1, TYRO3, GABRA1, SCD, GSTP1, SLC6A2, TLR8, PARP2, NTRK3, NAMPT, CYP19A1, PRKACA, RORC, KCNH2, HRH3, SLC6A5, DPP7, METAP2, TDP1, GLRA1, SRC, DUSP3, CACNA1H, PDE5A, CDK7, HSD11B1, ADORA2B, AVPR1B, PSMB2, HSP90AB1

Column: mmc1.csv--Nitenpyram
Genes (89): GPR35, SCN3A, GLRA1, CXCR4, PDGFRB, MELK, ATG4B, NOX1, SCD, RORB, CACNA1H, CBX4, CTSB, TYMS, CHRNA1, MME, GSTP1, CDK2, KDM4A, EPHB2, C5AR1, CHRNB4, ADORA2B, PIK3R1, AVPR1B, PPARA, CDC25B, TDP1, LDHA, PRCP, PIK3CB, GUSB, HPGD, TFPI, TOP1, SLC6A5, PTPN1, FPR1, PPARG, PREP, PLAU, TAOK1, PTGS1, PSMB2, KLF5, FPR2, AURKB, CLK4, TRIM24, S1PR2, DPP7, HTR2A, AOC3, PDE4D, TACR2, CDK1, AHCY, GPBAR1, DCTPP1, PDE11A, CAPN1, NOS2, APP, ABCC1, LNPEP, PSMB1, CDC25C, CFTR, HSD17B10, CLK1, SLC2A1, NFE2L2, APEX1, ITGB1, FOLH1, NT5E, NR1I2, CDK7, CCNE1, PRMT1, GRIN1, DUSP3, DPP9, CTSD, GRIA2, NTRK3, NOS3, NFKB1, ADAM10

Column: mmc1.csv--Acetamiprid
Genes (105): NAMPT, NFE2L2, ABCC1, HDAC4, HDAC9, TACR2, AR, PRMT1, TRIM24, MAOA, DPP9, HDAC7, RORB, NR1H4, CLK4, CHRM4, PDE3B, IL23R, ERAP1, LNPEP, PTPN2, CHRM5, MAOB, GUSB, PDE5A, GPBAR1, XDH, ICMT, TDP1, APEX1, GLO1, KDM4A, MAP3K20, CHRNB4, CHRNB2, CACNA1H, C5AR1, PPARG, S1PR5, AURKB, CDC25C, HSD17B10, NOX1, TFPI, HSP90AB1, PTGS1, MME, HDAC10, ITGB1, AVPR1B, TMPRSS6, CTSD, TYRO3, GPR35, SCN3A, PRCP, HDAC2, NR1I2, GRM5, SIRT2, ADORA1, APP, CA3, PIK3CB, TYMS, SLC2A1, GRIA2, NT5E, DPP7, CTSL, PREP, GSTP1, NFKB1, EPHB2, HTR2A, CLK1, DUSP3, CHRM2, SCD, HSD11B1, BRDT, PSMB1, FOLH1, GRIN1, CTSB, SLC6A5, HRH3, KDM5A, SLC6A4, KLF5, FAAH, CXCR4, DCUN1D1, PTPN11, HDAC5, BLM, NTRK3, ADAM10, PSMB2, TOP1, SIRT1, FNTA, CTSS, PLAU, FASN

Column: mmc1.csv--Thiamethoxam
Genes (118): TOP2A, IRAK1, SLC6A9, PSMB2, TBXAS1, SCN2A, PIK3CG, HSD11B2, SCN3A, P2RX7, GPR35, NPC1, P2RX4, PTPN11, TRIM24, CACNA1H, PTGER1, AKR1B1, NFKB1, CAPN1, CES1, DCUN1D1, ADAM10, TGM2, TYRO3, CD38, HRH3, GSK3A, PARG, PSMB9, NT5E, CDK2, PRCP, APP, F10, QRFPR, PDGFRB, CTSD, NAMPT, DUSP3, KDM4A, MAOA, ATG4B, PKN1, CFD, RORC, ACACB, CCNE1, AURKB, KLK7, NTRK3, LDHA, CLK4, SIRT2, FOLH1, CXCR6, TDO2, GLRA1, MINK1, GRIA2, ADORA2B, GRIN1, PTGS1, TYMS, NOS3, CXCR4, GRK5, PIK3R1, SLC6A5, KLF5, NR1I2, CDK5, LNPEP, PDGFRA, EZH2, GSTP1, TRPA1, CLK1, NOTUM, GPR6, ITGB1, ALOX12, ICMT, TMPRSS6, CDK7, HIF1A, SCD, CFTR, PHF8, ENPP2, HSP90AB1, CYSLTR2, CYP19A1, NFE2L2, CNR2, CSNK1D, CDC25C, GPBAR1, DPP9, RAB9A, PDE11A, GPR17, NR3C2, GABRA1, PSMB1, LDHB, DPP7, FAAH, PLAU, TLR8, HSD17B10, F13A1, TACR2, DCTPP1, NR1H4, PTPN2, ITGB3, EGLN1

Column: mmc1.csv--Thiacloprid
Genes (157): KDM4A, DPP7, ACACB, QRFPR, BCAT2, CFD, LNPEP, TYMS, ADORA1, KEAP1, TDO2, ATG4B, KDM5A, IL23R, FNTA, KDM5C, S1PR5, CARM1, TRIM24, CDK4, SIRT2, PARG, ITGB3, CYP19A1, TMPRSS6, GABRA1, PRCP, CNR2, CHRNB4, PRMT5, PSMB2, TBXAS1, FAAH, DPP9, HSD11B2, GBA2, GRIA2, PTPN2, FFAR2, GLRA1, ICMT, EGLN1, TLR8, KLF5, EZH2, FPR3, APP, PREP, HTR2C, ENPP2, FASN, MME, ALOX5, PTPN1, CXCR4, IRAK1, RORB, GPBAR1, CTSD, NAMPT, NOTUM, SCN2A, NTRK3, TOP1, SAE1, SLC6A4, THRA, XDH, SLC6A5, NT5E, IDH1, DCTPP1, LDHA, MINK1, GPR35, NR1H4, DUT, HSP90AB1, CHRM4, HDAC11, CYSLTR2, TERT, SLC6A3, PKN1, PPARG, MAOA, NFKB1, PTPN11, APEX1, GCK, HDAC9, S1PR2, CACNA1H, SPHK2, SIRT1, ITGB1, CREBBP, DPP8, NOX1, NAAA, TACR2, LDHB, FFAR4, TRPA1, KLK7, STING1, PRMT1, CLK4, PDE4D, PSMB1, TLR7, SCN3A, FBP1, TYK2, C5AR1, GUSB, MCHR1, BRDT, HDAC10, BLM, NR1I2, CLK1, GSTP1, SCD, LGALS3, CHRM5, SLC2A1, DUSP3, AURKB, CDC25C, TFPI, CAPN1, PDE5A, NOS3, FOLH1, LTA4H, AKR1B1, TNIK, HSD17B10, CHRM2, CETP, PHF8, PDGFRB, ADAM10, SLC6A2, SRC, NFE2L2, HSD11B1, HDAC1, GRIN1, RORC, HRH3, AR, TYRO3, ABL1, AVPR1B, GRM5

Column: mmc1.csv--Clothianidin
Genes (105): FPR2, TRIM24, TMPRSS6, CDK7, NOTUM, ITGB3, PPARG, RORC, ITGB1, PDGFRA, APEX1, P2RX7, APLNR, CXCR4, GPR35, NPC1, HPGD, NOX1, GRK5, SLC1A3, CCNE1, MC4R, ATG4B, PTGER1, PSMB2, RORB, GPBAR1, AKR1B1, SLC40A1, CFTR, CDC25C, DCUN1D1, CLK4, PIK3R1, CACNA1H, DPP7, SLC6A5, CTSD, GRIN1, NFE2L2, CASP6, NAMPT, SCD, CSNK1D, APP, CDC25B, HSP90AB1, CAPN1, TYMS, C5AR1, PSMB1, MELK, F13A1, EPHB2, TOP1, CXCR6, CDK5, METAP2, IL23R, DYRK1A, PDE4A, P2RX4, NOS2, HSD17B10, DPP9, CYP2A6, PSMB9, PDE11A, ADORA2B, RAB9A, GPR17, SCN3A, HSP90AA1, NR1I2, TBXA2R, SLC2A1, PLAU, GSTP1, MME, PTGS1, CDK1, KLK7, CDK2, SLC1A1, CHKA, NFKB1, KLF5, QRFPR, ADAM10, PTGER2, CD38, CLK2, TFPI, DUSP3, NR1H4, S1PR3, PDE3B, SCN2A, HIF1A, CHRNB4, CLK1, GLRA1, DCTPP1, PRCP, GRIA2

Column: mmc1.csv--Dinotefuran
Genes (144): SLC9A1, ITK, LNPEP, CDK4, CFTR, CACNA1B, STING1, TDO2, MARK3, PDE5A, ADAM10, PIK3CD, WDR5, SCD, PTPN2, CCNE1, IRAK1, CSNK2B, EZH2, ABCC1, HSP90AB1, KLF5, TAOK3, NFE2L2, PRKAA1, TBK1, GRIA2, CTSD, GRIN1, NR3C2, GAK, ACACB, FPR2, RPS6KA1, FPR3, NOS2, RPS6KA6, RAB9A, GSTP1, SCN9A, GSK3B, CPT2, TRIM24, HSD17B10, HSP90AA1, VCP, GPR35, NPC1, S1PR3, CLK2, AKR1C3, CHUK, PIK3CA, TMPRSS6, SCN4A, ACACA, FER, CDK2, DPP7, SCN2A, CNR2, TLR8, DUT, AURKB, DPP8, MTOR, LYN, ITGB3, TLR4, TBXA2R, ULK3, ATAD2, PDGFRA, NAMPT, ADORA2B, SLC6A5, GSK3A, F13A1, PIK3R1, NR1I2, CD38, MC5R, SCN3A, C5AR1, KDM1A, NFKB1, GBA1, ALOX12, SLC5A1, MAPK10, PTPN1, CHKA, GRK5, HCAR2, TAOK1, S1PR5, TACR2, NOTUM, FPR1, P2RX4, CAMK2D, ZAP70, PDPK1, BMP2K, MELK, APEX1, NTRK3, F7, EPHX1, PTGS2, GLRA1, DUSP3, S1PR4, P2RX7, CREBBP, AAK1, PTK2B, MC4R, CDC25C, NTSR2, HPGD, MMP7, ITGB1, CACNA1H, TOP2A, ADORA1, METAP2, PIK3CG, HIF1A, APH1A, AR, CDK5, CDK1, EP300, HDAC10, MAP3K14, NR2E3, CCR5, CYP3A4, AHCY, DPP9, GPR55, CAMKK2, GPR17
